Paper: PMC10175728
Gene lists read by software from the paper's tables and supplementary files (Rummagene). Names were converted to human gene symbols, whatever the organism studied; row order is not kept.

Column: pnas.2222081120.sd01.xlsx-All_Possible_Proteoforms-Uniprot_Gene; pnas.2222081120.sd01.xlsx-Proteoform_Single-Uniprot_Gene
Caption: Dataset S01 (XLSX)  Click here for additional data file
Genes (75): PCLO, RYR2, MAP4, HDAC8, RAD50, AP1B1, FAT3, ELN, FAT2, YIPF2, SPEG, PLCB3, CHD5, SKA1, TPR, IMPG2, SGIP1, ARX, FRMD8, OGT, GALM, XDH, FOSB, LIFR, UBR4, RAB9A, WASL, GATA6, PTK2, SCN1A, APOB, PRLHR, TCEA2, NOS1, ABCB7, WDR70, MYL1, BSND, MOB1A, FYB1, KIF1B, SSR4, SIDT2, TNNI2, DMP1, MAK, GGN, KPNB1, EGF, NLGN3, PLCE1, PDE4C, TANC1, VCL, REC8, ESYT1, FLNC, A1BG, HK3, MACF1, AIMP2, SYT4, MCF2L, PGM1, PARG, MYL11, GRIK4, PHAF1, SLIT3, HIPK4, MSH2, LRFN2, TRMT61A, CEP41, CPT1B
